Paper: PMC7718056
Source: Rummagene, which extracts columns of genes from supplementary tables. Genes are given as human symbols even where the study used another organism, and not in the table's order.

Column: BMRI2020-5732124.nxml--Gene_name
Caption: hsa_circ_0000339, hsa_circ_0023694, and hsa_circ_0002021. The results of 10 gene primer sequences are shown in **Table 2**  Primer sequences of circRNAs for qRT-PCR validationANKIB1Reverse primerSLC15A4STAU2SP100EIF4E3ATMBACH2RAB6ACLNS1AFRYL
Genes (10): ANKIB1, ATM, BACH2, CLNS1A, EIF4E3, FRYL, RAB6A, SLC15A4, SP100, STAU2
